Source: Rummagene, which extracts columns of genes from supplementary tables. Genes are given as human symbols even where the study used another organism, and not in the table's order.

Genes (792): RDM1, BEST3, GNAI1, PMEL, ZNF226, HSPB6, ZSCAN31, TPBG, DNALI1, HLA-C, PDE3A, GH1, IL17B, TBC1D25, DTNA, SULT2B1, PSIP1, UGT3A2, BCAM, FAXDC2, GPX1, SLC25A38, ADAMTS1, SLC25A37, OCM2, MYO1F, BACE2, GYPC, LAMTOR5, KIRREL3, YPEL3, PHOSPHO2, CYP3A5, GPR137, ULBP3, YWHAB, CNN2, CCDC82, RPL28, ASCC2, RPSA, SPINK4, TPRG1L, F13A1, GNRH2, CDC42EP4, FZR1, NRN1, PPIAL4E, CCDC39, APLP1, RSPH1, SLC12A5, THBS1, ILDR1, TNFSF11, SYT3, ZBTB44, ABCG2, HNRNPH1, DENND11, ZNF365, AJUBA, NKG7, ZNF644, KCNH2, HBG1, TMCC2, CIMIP2B, KLK14, MPP1, GMPR, RBM38, GABARAP, PPP6R1, RLN2, CTSD, CELF2, ESM1, EEF1A1, ITGA4, ABCC3, COL17A1, SPTB, HBE1, PPIAL4G, KRT81, UBALD2, TRO, FURIN, TTYH1, BCL2L1, ZNF100, SLC4A1, ABCA5, RPL10, BLVRB, RESF1, DNAJC28, SHANK1, KRT1, TACR1, MDFIC, CUL4A, PRRG2, CASC3, LY6G6F, SEC62, AHSP, ALAS2, ZNF391, PCSK6, NHLRC4, DNAJC6, FAM221A, SATB2, ITPKA, IFT81, RPL3, H1-3, S100A9, SPARC, GNB2, ZPBP2, PGC, NDUFAF3, TMEM11, FOXN2, PNMA6A, SLC6A8, P2RY1, LPL, PBXIP1, CD207, LNP1, CDH20, COX6B1, NCF1, RPL37, MAST1, RRM2, PTMA, GRINA, TMOD1, NDUFV3, PADI4, NRXN3, TTL, EXPH5, TSPAN7, MYL6, SYDE1, SPOCK2, RPL22, ALPL, DIAPH3, GDPD5, CHRNA5, FOXD4, RPL34, GP1BB, DUSP1, R3HDM4, KLF1, EEF2, LIMS3, RAD23A, DKK4, IL7R, GPS2, GGN, CCDC40, ZNF460, HOXA5, TCF3, RPL13, ZNF541, MARVELD3, IL10, CFL1, UBE2O, PPDPF, STEAP1B, INA, RFX8, BIRC3, RPL6, FRMD5, HDLBP, WDR83OS, LCP1, RNF123, YBX3, TENT5C, PEAR1, MGAT5B, TNS1, TEKT3, LOXL4, IFITM2, SPATA31A5, VN1R1, GPR173, GALNT10, CFAP251, RIBC1, CHD5, NLGN4Y, ZFP36L1, BTF3, FTL, TP53INP1, CCDC124, PLAAT1, PSME1, TMEM217, MARCHF8, ADD1, EPB42, KPNA5, SLC22A31, LRRC32, TNS4, MCHR1, ACSBG2, NUCKS1, FLNA, RPS8, OGN, PI4K2A, ZNF596, MYH9, RAB23, RPL18, PRKAR1A, FBXO7, FTH1, HPDL, PLET1, GALR2, NPR3, COL4A2, TIMM13, TP63, SSTR2, CARM1, PLA2G10, S100A11, MKRN1, GBGT1, RCAN3, TRMT11, PRDM11, RPS2, GSTO2, VPS37D, DOHH, RBMS3, ZC2HC1C, SLC4A7, ALDH1A3, LRGUK, REC114, ADIPOR1, ARL13A, NEK11, ACBD7, CTDNEP1, KL, FAM149A, LGI4, HLA-A, OAZ1, ACTG1, GNB3, ARHGAP45, GIMAP5, ITGA2B, RAP1GAP, TTC14, RPLP1, ABTB1, CRACDL, SLC16A14, RPS19, FPR1, SPSB4, CREB3L3, STOML2, TMTC3, MCL1, SH3RF2, COXFA4L3, RPL4, PKD1L1, STKLD1, PGBD4, TMEM8B, SYT15, DRC11, FSTL4, MYRIP, CIROZ, OR2T33, ADAM12, MAP1LC3B, GNAI2, DCAF12, PRDM12, DNAJC24, SERINC5, SPTLC3, TNNC1, MRGPRE, HNRNPU, FECH, HBD, SDR16C5, IL20, RPLP0, RPL9, BTLA, HOXA2, HPGDS, C9orf153, PLCE1, FAM221B, IGFBP6, RPL14, S100P, AIF1L, RAI2, LRRC36, ADPRHL1, ENPP1, IL13, TMPRSS5, OBSL1, MOV10L1, TACR2, LAPTM5, HNRNPA2B1, TTLL13, SIAH2, CIRBP, CABLES1, ZYG11A, ITGAX, NEBL, SPDYE4, FCMR, FOXO4, ATAD1, FSIP2, RIOK3, VSIG4, OSCP1, SKOR1, TMSB10, ICAM3, DGKH, BSG, ENDOU, ATP6V0E1, KCMF1, GALNT5, RASAL1, GYPB, SPTA1, REEP1, HDGF, JUND, PLAT, OXT, RNF152, TAGLN2, SCARA5, UBXN6, WFDC1, COX6B2, PPP1R27, EFR3B, RPL37A, GFUS, NTN4, TCHH, UBQLN1, RICTOR, ACOT7, RACK1, PCDHB9, BFSP2, B4GALNT4, TMEM255B, PKIB, GPR150, UBC, ZNF334, RPS12, SLC6A9, KCNK10, MGAT4A, IL17F, IL32, MYO1H, HOXC5, NRXN1, ACHE, LRP10, ANLN, BAG1, ESR2, ERICH6, UNC79, ADCY10, RPS5, CFAP43, MYEF2, ZP1, TRIP13, LY6G6D, PIMREG, NUTM1, CSNK1A1L, RPS15A, GAS2, DDX17, CYSRT1, TC2N, RPS6, PSMD2, TMBIM1, OSBP2, RAC2, LYNX1, TEX101, TMEM255A, ICA1L, ILDR2, FBLIM1, STEAP2, RPS3A, ETV2, LGR4, CIMAP1A, TCL1B, ADAM11, PRELID3A, UBB, MATCAP2, LIPM, IGDCC4, CTSS, LIF, NOS1AP, RAB41, ALDH7A1, SCN11A, TSPO2, SOX5, TBC1D17, PDE7B, C9orf43, TMEM236, RNLS, DAB2IP, CD164, HYAL3, RNF10, OPRM1, PABPC1, C20orf173, SLC35G1, MIMS2, RPS7, MYL9, NFIX, NEK2, GPR176, RPL26, NDUFA2, VIM, CERS1, COBL, CCDC110, XK, CRYM, FLCN, HBM, DOC2B, NPB, RPL5, RPL19, CC2D2B, GOLGA8A, HECTD2, EEF1G, FAM194C, CCDC83, SELENBP1, SUGCT, CD200R1, FTCDNL1, CDIPT, HTRA4, PNMA8B, HLA-E, ZNF415, GRHL2, STAB2, CFAP141, H3C14, FCN2, FCGR2A, SDS, UCP2, RBL2, THRSP, SCUBE1, CD74, PADI6, CYGB, FOS, PHLDB1, TRPC3, OR13A1, PRICKLE2, PLEKHH2, CXADR, GPR146, H3C12, ALOX15, HECTD4, NFIB, CAT, HBG2, PLA2G2C, SYNPO2L, AFAP1L1, RNASE3, SPATA31A7, LYZ, GNG13, MSN, CYP26B1, OST4, TSGA13, ECM2, INSYN2B, FAM229B, GOLGA6L6, FER, SRMS, TPT1, SPAG17, IGSF11, GLUL, HLA-B, TUBA1A, HPS1, FKBP8, CDK1, RXRA, PTGER3, IL4, GOLGA8B, RPL7, CPXM2, WASF2, INSC, ERBB3, EPCIP, BCL11B, RPL18A, CMYA5, SPINK8, FERMT2, CCR7, KIF17, RPS16, NFE2L3, NR1I2, PF4, SEC14L1, RNF40, GLRX5, TIMD4, EIF3B, TRAPPC3L, CCL8, SH2D4B, HLF, RPS27, ANK1, LPIN3, FBXO15, B2M, CEP44, ITM2B, TXNIP, THEMIS, RARRES1, RPS3, CHST8, UBA52, TMC3, CIMAP3, ACTB, ELOVL4, ZNF677, DLX4, DDX3X, LOX, ZNF780B, C11orf42, KLHL14, TOP1, IL6ST, H2BC12, PRDX2, FZD8, BRD4, PTAR1, RASSF6, TMEM267, CSF3R, PFN1, IFITM3, RHOXF2, RHOXF2B, ZFR2, CLPB, OGT, ARRB2, TOGARAM1, DYNLT2, SPRED3, FAM110C, PSAP, SLX4IP, OLAH, PLEKHH1, SF3B1, RYR2, BCL2, RNF212, TMEM132C, CXCR2, CRHR2, PRDX5, CLK3, WNT16, ACMSD, HTR2B, KIAA0930, ATP8A1, C1orf226, TLN1, ZFP36L2, TNFRSF19, VSTM2L, KCNJ12, NAP1L3, ESPN, TSPAN10, MYO1D, CD1B, ZFP62, BPGM, CSF2, DCANP1, PRKN, DENND2A, IL2, SLC6A19, EPHX4, NLRP6, IL23R, RAB25, TRPA1, ZNF704, RFX2, SYN2, GYPA, H1-2, SEPTIN14, SLC2A10, TMPRSS4, ARR3, IQSEC3, TNC, ZDHHC2, IL7, TUBA3D, RTN4RL1, SELL, RPL27A, METTL22, TMEM168, CREBZF, BBS7, TRIM58, KRTAP5-1, PARVA, ALK, SLC14A1, UBE2S, RAG1, GUCD1, CFAP206, RHCE, IFIT1B, CCL5, MPHOSPH9, FFAR4, MAF1, H3C15, CADM2, TPSB2, PPP1R14D, LUC7L3, CD3G, MAP3K1, GRK4, FBXW4, RIPK4, CLK1, HEPHL1, CCNE2, CD70, GPR61, GAS2L3, RIMKLA, IL6, EBF3, FBXO39, H2BC13, CHRM4, ASB9, SLC13A1, SNCA, NOP53, LIMD2, LYZL6, TAPBP, ARL4C, ACTRT3, TMSB4X, FAM178B, TGOLN2, SLC1A5, CC2D2A, GOLGA6L1, AQP7, MARCHF2, SPATA21, ALDH1A2, TAC3, CYS1, CAPN8, GSPT1, MCM10, SLC25A39, SMCHD1, TMEM183A, PRSS22, NRGN, NFE2, ITGB2, CEACAM8, BCAS1, ITGA9, MYBL1, SLC38A1, CCDC27, APOA1, NATD1, HEMGN, YBX1, SHARPIN, WHR1, MMP1, TMEM139, ADAMTSL2, RAPH1, ZC3H12C, KRTAP5-2, JTB, WWTR1, EVI2B, STRADB, DMTN
Column: Data_Sheet_4.xlsx-diff-Unnamed_1
Caption: Click here for additional data file

Genes (703): ZFP92, RSPH14, SPMIP6, RPL27, DNTT, ECT2L, HLA-E, ALAS2, BTBD8, WIPF3, BBOF1, BLVRB, AJAP1, RPL13, STEAP1B, CELF5, RDH12, SMOX, SEMG1, RGS5, MORN2, ETV3L, ZNF215, SLC13A5, ASPM, RANBP10, MIXL1, ELFN1, KLC3, TUBB2A, CGREF1, SLC35G6, RASGRF1, RBM38, PSMF1, ZNF519, CORO1A, RICTOR, ZNF345, CFAP44, ZNF391, RAB3IL1, NOXRED1, GFAP, RPS12, PHEX, NOTCH3, WDR31, APOA1, DNAJC5B, PDZD7, BAG6, ENDOU, EPB41, RAB39A, FAM3D, PDIA2, FTH1, AFG1L, FGFR1OP2, RPS21, VIM, IFITM1, BCL2L14, C1orf116, CCDC42, OTUD4, CC2D2B, TXNRD3, PPM1A, BABAM1, RAI14, RAB3B, XKR3, VEGFC, NRXN3, TMEM64, HLA-A, ACTB, TMX3, GFUS, SMG1, SH3BGRL3, LGALS3, RSPH1, SLC10A1, HLA-G, XPNPEP3, CD1B, ZNF793, ZFR2, JAZF1, FANCD2OS, CNN2, GALNT9, LRRC7, KRT1, FAM161A, ELOF1, POU3F1, PTGR1, HLA-C, SFTPB, TRIM40, TPGS2, PINK1, IL17C, UBB, PABPC1, NUDT4B, PLEKHA6, INHBA, GLRX5, GJA4, HOXC5, IGSF10, FIS1, SMCHD1, LRRC34, SPDYE4, FOXN2, PITHD1, MAP2K3, IFITM3, SMIM43, FKBP8, MESP2, TMCC2, ATP8A2, ZNF484, DNAJA4, PRDX6, CMTM6, FTL, SCX, IGSF23, SFRP2, VTI1B, SCGB1A1, MUC1, SPMIP5, NRP1, IGLL1, SELPLG, OSBP2, CMKLR2, SMIM10, CSF3R, PIP4K2A, RACK1, RPS19, SNX3, CDH26, ZNF726, ZFP36L2, RPL13A, PLEK2, NFATC4, STMP1, TMEM255A, SHISA4, COX6C, SELL, SGK2, RIOK3, ANK1, SLC6A9, BCAS1, ZNF541, ZNF165, CYP2A6, UBA52, IFIT1B, CD74, DNMT3L, NIPSNAP3B, SEPTIN3, ITGB1BP2, TSHR, SESN3, SMIM5, DRC1, GLYATL1, PTX4, CCDC62, C20orf173, RAD23A, OTOA, CRYBB1, SPDYE2B, CNRIP1, SPTB, ABCA5, FAXDC2, NRXN1, PDE6C, YBX1, HPX, B2M, OPRM1, DRD3, RNF123, YBX3, IFT70A, SMIM24, RAB26, GH1, RPS3A, ZER1, TMEM183A, TTLL10, BTF3, PPP2R5B, IFITM2, ZC2HC1C, SH2D4B, DENND1B, SIAH2, IDO2, VSIR, BEST2, MRC2, GPR17, CHPT1, RPS2, HDGF, CENPQ, EFCAB5, WNK4, RPS27A, PRDX2, ANKRD9, PRKG1, KHDC1, ITIH1, SELENOK, TRIM10, VSTM2L, BTG1, PALD1, KLHL10, DTNA, FAM90A1, ZKSCAN3, RAB8B, TFR2, BMP2K, EEF2, LOX, CFAP74, CD37, RORB, MMRN2, ZSCAN23, H2AC15, RPL19, ITSN1, TMEM74B, PDCD4, ELAPOR1, IMPG2, CCL19, PRSS35, PAGE2B, ESR2, CEP44, IQCH, VSTM2B, TENT5C, KLF1, HFE, FAM209B, HMBS, ST13, TP53INP1, RNF10, BCAM, DPM2, PRRG2, VCAM1, PTH2R, NUF2, UBXN6, MELK, CNOT6L, BCL2L1, SCT, BOC, USP2, RILP, MYO7A, SLC38A5, FRMD5, C9orf78, HBG2, CYP17A1, ACBD7, KAT2B, TEX38, SMC1B, MCMDC2, UBE2O, DDIT4L, TRIM9, CD52, VCF1, PSMB11, MSLN, TSPAN5, C1QTNF9, SALL4, LMCD1, NAPA, HNRNPU, PLVAP, ANGPTL1, SLC22A7, GRM6, STRADB, TRIM64B, RUNDC3A, LCP1, REEP1, CGN, KCND3, IGF2BP2, MEIOB, CATSPER3, PHOSPHO1, UPK2, WBP2, SLC4A1, PLET1, DNAH7, FBXL2, THEM5, TPSB2, DCAF12, ADAM29, RPS16, DMKN, TMEM178A, POLL, CLK1, BDNF, SLC7A5, SLC22A14, PCOLCE2, TMOD1, KEL, MYLK3, MLANA, AKAP6, SUGCT, TSTD2, WDR93, HAPLN2, FOXO4, RPL27A, ALG10B, GAPDH, RCVRN, YBX2, BMP4, ATP6V0C, HSD17B6, KBTBD12, OR1L8, EGR4, MGAT4A, ENPP6, HBG1, GPX1, NUDT6, GYPC, MYO1F, WASF2, HPS1, GPC4, CD47, ITIH3, CCDC196, SPC24, MYL12A, SLC6A8, PEDS1-UBE2V1, DNAJB2, DYNLT2, SLC25A37, SCARA5, MPP1, AGBL3, MITF, FSTL1, SULT2B1, EEF1G, GNG4, EIF1B, PFN1, MXI1, R3HDM4, CYP3A7, TGFB1, GNG13, BAG1, NPAS1, PCDHB9, FKBP14, ADIPOR1, E2F2, ZNF843, LRP1B, TGM2, RGS10, RPS29, DNAAF4, CDH6, PRKCG, CAGE1, RPL9, PCDHA9, ATP2B2, RSRP1, SNCA, EPB42, KCNK5, OR2W3, TMEM217, FPR1, AKR1C2, TPM1, STYX, HAGH, PJVK, XK, ZNF543, RAB27A, CD3E, CD44, RAC2, MFSD2B, FCMR, SANBR, ASAH2B, GPR146, F10, LPP, ZYX, SRRD, TMEM240, SPDYE6, GALNT15, RPS3, COX7A1, PI3, KRT2, MEX3A, ESPN, IFI27, RPS6, FAM117A, EVPL, SLC30A7, PSAP, CLEC4F, GPR12, POTEM, AP2M1, CD276, RPL23A, ENTPD3, FMNL1, MAF1, C5orf58, C16orf90, ALDOB, ANKRD12, RPS18, FBXO9, RPL37, RIBC1, PPP1R17, DENND2C, ADAM12, ZMAT2, BSG, TSGA10IP, VN1R1, COXFA4L2, ASTL, CDC42BPA, KCNA2, ACTG1, GSPT1, GNAI2, HEY2, RPS26, SELENBP1, CDC34, SLC25A39, GABRR2, ASCC2, MARCHF2, LAPTM5, ITGB2, FUNDC2, PCDHGA1, GJA9, UBC, TRIM54, SPR, COLEC12, HEMGN, RPLP2, TAL1, MIMS2, CXCL6, ANGPT4, HSPA2, FUT1, SHROOM4, SPATA21, TEAD3, BIRC3, ARHGEF12, FAM124A, PNPLA2, RPL4, DCAF6, ENO4, G0S2, BMP7, TMEM221, AMZ1, MCOLN1, TRMT13, ZNF677, DDX17, FAM178B, APCDD1L, SGCE, DNAL1, MKRN1, TMSB4X, PLEKHD1, AGO2, TPSAB1, FCGR3B, RAB23, SUSD5, LYZ, FLNA, ACOXL, ERAP2, DUSP19, ZNF418, GMPR, DIAPH3, NAP1L3, GYPB, ZNF878, STAB2, ST6GALNAC4, NFIX, SLITRK5, NR4A1, DOCK1, XIAP, GUCD1, SLC1A5, ADAM11, TMEM198, COL26A1, YOD1, PDE3A, PGBDF, GAL3ST1, RPL18, EVI2B, TMEM63B, PNMA5, RAP1GAP, NOS2, AKR1C1, ELMOD1, EIF2AK1, SLC16A14, SMPDL3B, HOXA10, ADAMTS7, HLA-B, SPTBN4, TAS2R14, EEF1A1, ARMH4, CSDC2, COL13A1, HORMAD1, JCHAIN, YPEL3, MICAL2, PCTP, ACKR1, MKRN3, APOLD1, LBR, AQP1, APLP1, ZBED8, ENTHD1, RNF125, NFE2, KANK2, TNS1, STPG3, RPL18A, H3-3A, SIM2, RPL28, GARNL3, HBD, ODF2L, NUCB1, SLC35F1, AHSP, ECM2, NRP2, TMEM158, PRH2, PLPP3, MSN, B3GNT6, PRCD, MYL4, CRYM, EMC3, RPL14, IRGM, NEBL, PXT1, RPS15A, NOXO1, NEURL3, TFDP1, SPDYE2, FECH, SCG5, S100A9, ESCO2, RGS6, RPLP1, CYSRT1, SLC4A7, GLIS1, CD300LD, CCL23, CALHM5, TUBB2B, C1orf74, MYBPC2, RPL5, IL7, GYS2, MPPED1, TRIM58, PHC3, ITM2B, CREG1, OPTN, ACP1, BPGM, ETV4, TXNIP, AKR1C4, SPAG4, HSPA12B, HYKK, DACT3, PRKG2, ADAMTS17, C3orf52, HBM, MARCHF8, UCP2, RPL10, BNIP3L, ERICH6, TRAK2, MORN4, GRK7, FBXO7, LYPD5, SLFN12, XKR7, TRPC6, TBX1, MYOM2, FYB1, CAMK2N2, CIART, KREMEN2, PRSS16, OAZ1
Column: Data_Sheet_3.xlsx-diff-Unnamed_1
Caption: Click here for additional data file

Genes (41): LY6G6F, IL17F, IL23R, SHANK1, THBS1, FCMR, INA, HLA-C, GABARAP, ESPN, FLNA, CSF2, ANLN, ITGB2, TACR1, TCF3, ACTG1, TRPA1, IL10, CCR7, PF4, CAT, PFN1, TCHH, NEK2, TLN1, MYH9, CYGB, S100A9, ALOX15, WASF2, MYO1F, PTGER3, TMSB4X, RXRA, CCL8, PI4K2A, LYZ, TMSB10, FCN2, CSF3R
Column: Data_Sheet_6.xlsx-sheet1-Unnamed_1
Caption: Click here for additional data file

Paper: PMC5447681
